Paper: PMC9791845
Gene lists read by software from the paper's tables and supplementary files (Rummagene). Names were converted to human gene symbols, whatever the organism studied; row order is not kept.

Column: main.nxml--Criteria_of_Energy_Generation; main.nxml---; main.nxml--Unnamed_0; main.nxml--Criteria
Caption: Criteria weights are computed in the final stage, and they are given in **Table 13**  Criteria weightsDC1C2C3C4C5C6C7C8Criteria
Genes (6): C7 C6 C2 C4A C5 C3
